Source: Rummagene, which extracts columns of genes from supplementary tables. Genes are given as human symbols even where the study used another organism, and not in the table's order.

Genes (25): ALOX12, ALOX12B, ALOX15B, ALOX5, ALOX5AP, CYP2J2, CYP2U1, CYP4A11, EPHX1, EPHX2, FZD4, LTA4H, LTB4R, LTB4R2, LTC4S, PTGER2, PTGER3, PTGER4, PTGES, PTGFR, PTGIR, PTGIS, PTGS1, PTGS2, TBXAS1
Column: genes-15-00954.nxml-Table_1-Protein_Abbreviation

Paper: PMC11275336
